Gene lists read by software from the paper's tables and supplementary files (Rummagene). Names were converted to human gene symbols, whatever the organism studied; row order is not kept.

Genes (91): AARS1, AHSP, ARHGAP20, ARID5B, ASNS, BCAT1, BEX1, BMP6, BMPER, CA1, CALCRL, CARD8, CARS1, CAV2, CBS, CD36, CD9, CHN1, CLCA1, CRYAB, CRYZ, CTH, DDAH1, DDIT4, DNAAF11, DNAJB4, DOCK8, FAM184A, GLCE, GNG12, GRB10, HBE1, HBZ, HLA-DPB1, IGF2BP1, INHBE, IRAG2, ITGA6, JUN, KDM4A, KIF3A, LGALSL, LIN28B, MBOAT2, MINPP1, MLF1, MT1G, MT1X, MT2A, MTHFD1L, MTHFD2, NARS1, NMU, OPTN, OR10AD1, PCK2, PHGDH, PLEK, PLEKHF2, PLEKHH2, PNPLA8, PRKAR2B, PSAT1, RGS2, RNASE1, RUNDC3B, SELENOP, SHMT2, SLC18B1, SLC1A4, SLC1A5, SLC35D4, SLC38A1, SLC3A2, SLC46A3, SLC7A11, SLC7A5, SULT1C2, TAC3, TF, TMEFF1, TMEM268, TMPRSS11F, TSPAN12, ULBP1, VAV3, VLDLR, WARS1, WDR44, YARS1, ZNF460
Column: 13045_2017_507_MOESM3_ESM.docx-0-Genesymbol
Caption: we conducted an mRNA expression microarray analysis of TF-1a cells expressing Scramble shRNA or LIN28B-shRNA**3**  Gene symbols and their respective mean fold change of LIN28B knocking down TF-1a cells relative to scramble-shRNA treated TF-1a from microarray analysis. (DOCX 19 kb)

Paper: PMC5504806
